Paper: PMC5296610
Source: Rummagene, which extracts columns of genes from supplementary tables. Genes are given as human symbols even where the study used another organism, and not in the table's order.

Column: 2405291.f1.docx-0-DEGs
Caption: In Supplementary Material, identified DEGs in PS vs. Control and RA vs. Control, functions and upstream regulators of the shared DEGs between PS and RA, as well as signaling pathways relevant to the merged bionetwork were listed in table in detail
Genes (105): EIF1AY, CHI3L1, SLC47A1, EFNA5, SUPT20H, KRT1, ITGB4, TECPR1, HBB, NEXN, CD177, DDX43, CRYBB2, MT2A, FOSB, ANXA2, C4BPA, SERPINB2, SLC26A8, HBM, G0S2, RBP1, AKR1D1, AEBP1, HLA-DRB4, CCN2, TMEM45A, SNAI1, HLA-DQA2, C3AR1, PGLYRP1, UPK3A, LGR4, LTF, COL5A3, RMI2, USP9Y, PLK2, MSH4, CARNS1, NXF3, CISH, COLGALT2, DAAM1, NR4A2, GIPC3, HLA-F, CFL2, C2CD3, CACNG6, ZFY, KDM5D, RNF182, PDGFRB, CD302, C1QB, CFH, PPIL6, DSP, ID1, SYN1, SNAP47, YEATS2, RPL27A, UTY, EGR2, E4F1, FOLR3, MET, SPNS1, CEP55, LPIN3, MCOLN3, TMSB4Y, SORCS3, ATF3, TCN1, ZSWIM4, FAM177B, THEM5, GTF2I, SGCD, SFRP5, IL1B, CLEC18B, ARG1, TCL1B, C1QC, TNFSF11, CCNB2, RPS4Y1, INAVA, REG4, DDX3Y, ALAS2, XK, CA2, IFI27, GSTT1, VSTM4, HBEGF, FHDC1, WASHC1, SAMD14, ECRG4

Column: 2405291.f1.docx-1-DEGs
Genes (201): EGR2, SNAI1, CMPK2, ADM, CNTNAP3B, ANO5, THEM5, HBG1, ETV7, HLA-DQA2, HSPA6, SLPI, FAM177B, TMT1B, ACAA1, CD177, ASPRV1, YEATS2, RPGRIP1, SAXO2, SELENBP1, CAVIN3, C7orf25, LTF, CDC45, SKA1, RNF182, TNNC2, CRACR2A, ZKSCAN4, ARG1, CYSTM1, UNC13B, PRDM16, PI4KA, SPESP1, MCM10, ANXA3, ALPL, SIGLEC14, TECPR1, MTARC1, ESPL1, TBXT, HARBI1, KIF4A, AHSP, KREMEN1, MT2A, MMP9, CCR9, LIN7A, MMP8, KCNJ15, TYMS, PRUNE2, LETM2, ABTB2, IFI27, ASPM, PBK, C4BPA, PHOSPHO1, C1QA, NDUFAF6, ANKRD22, UBB, KRT23, BUB1B, HBD, WNT16, BMX, FFAR2, KIF11, FHDC1, LRRC4, USP18, CDT1, RNF17, ZNF202, CA1, FCER1G, CCNB1, IFI44L, DEFA3, MPO, KCNMA1, TNFAIP6, CCL2, DIRAS1, CCN2, CMTM2, KIR2DL4, CES1, BAMBI, PPIL6, SNCB, HSD17B3, BAX, MME, SNX7, BTNL3, LRG1, KRT1, OTOF, IFIT3, MACROD2, CDC6, AREG, MND1, BATF2, C1QC, CCNB2, ISG15, TIMD4, SOCS3, PGLYRP1, CXCL1, CXCR1, KIR2DS5, STOX1, CYP4F3, C2, MX1, TOP2A, RBP1, BTNL8, SIGLEC1, IL1R2, FOLR3, EGR1, OIP5, CA4, DAAM1, FN1, DDX19A, CYP1A2, TNFSF11, PLIN4, DHRS9, UHRF1, S100A9, DLGAP5, TNFRSF10C, DEFA4, HGD, RSAD2, INSL3, ITGB4, BEX2, SERINC2, HBZ, KCNJ2, MGAM, IFIT1, HMMR, CDRT15L2, IFITM3, HLA-DRB4, CACNG6, C1QB, MYL4, MMP25, SDC3, CATSPERT, TBX15, AEBP1, BPI, RNASE1, NOP16, FAXDC2, BIRC5, TEKTIP1, GINS2, SLC26A8, ADA, CHI3L1, PSMD4, TEPSIN, IGFL2, IFI44, MET, CCNA2, FCGR3B, PCLAF, RPH3A, FCGR1A, CXCR2, NRARP, SIGLEC5, CPNE9, RPL37A, PLK1, CDKN3, S100P, DSCAML1, GSTA1, CEP55, TPX2, MKI67, CNTNAP3

Column: 2405291.f1.docx-4-Upstream_Regulator
Genes (34): FOS, SMARCA4, RELA, CXCL12, AKT1, IL21, STAT3, IFNA2, IL13, MITF, ERBB2, E2F1, TP63, CSF2, CSF3, IL6, MAPK1, IL22, IL17A, EGF, TNF, IL1B, TP53, IL1A, TNFSF10, IL27, IL15, IL4, OSM, EGFR, CD40LG, IFNG, TGFB1, JUN

Column: MI2017-2405291.nxml--Symbol
Caption: S2 in Supplementary Material available online at https://doi.org/10.1155/2017/2405291. As shown in Figure 1 and **Table 2**  The shared DEGs in PS and RARAAEBP1ARG1C1QBC1QCC4BPACACNG6CCNB2CD177CEP55CHI3L1CTGFDAAM1EGR2FHDC1FOLR3HLA-DQA2HLA-DRB4IFI27ITGB4KRT1LTFMETMT2APGLYRP1RNF182SLC26A8SNAI1TECPR1THEM5TNFSF11YEATS2
Genes (31): FHDC1, TECPR1, ITGB4, THEM5, TNFSF11, AEBP1, IFI27, SLC26A8, MT2A, CCNB2, YEATS2, C4BPA, CEP55, ARG1, CHI3L1, KRT1, MET, C1QC, CACNG6, C1QB, DAAM1, CCN2, LTF, CD177, FOLR3, EGR2, RNF182, HLA-DQA2, SNAI1, PGLYRP1, HLA-DRB4
